Paper: PMC3443416
Gene lists read by software from the paper's tables and supplementary files (Rummagene). Names were converted to human gene symbols, whatever the organism studied; row order is not kept.

Column: 1755-8794-5-21-S1.pdf-3-Unnamed_0
Caption: by Benjamini-Hochberg correction (p < 0.05), microarray analysis revealed 528 genes were up-regulated and **1**  Additional file 1Inclusion and Exclusion Criteria for Healthy Nonsmokers and Healthy Smokers[1,2,4-6,8,9,16,17,19,21,30,31][36-43,46-54,57-59,66-76]  Click here for file
Genes (17): CASK, CREB3L1, EDEM3, EIF2AK3, GSN, MYO5B, MYO5C, PCLO, RAB27B, RAB3D, RIMS1, SCIN, STXBP6, SYTL2, SYTL4, SYTL5, XBP1

Column: 1755-8794-5-21-S1.pdf-5-Unnamed_0
Genes (40): B4GALT4, BAG3, BARD1, BCCIP, CLCA2, CLDN10, CNKSR3, EDEM3, ELF3, FAM114A1, FKBP11, GALNT12, GALNT4, HDAC9, ITPR3, JTB, LAYN, LOXL4, MAPK13, MCF2L, MCM9, PPFIBP2, PRSS23, PTER, PTGFRN, RAP1GAP, S100P, SERPINB4, SLC16A9, SLC7A1, ST8SIA1, STK39, SYTL2, TOB2, TP53INP2, TRADD, VSIG2, XPNPEP1, ZNF12, ZNF750

Column: 1755-8794-5-21-S1.pdf-6-Unnamed_0
Genes (42): ALG14, AUTS2, B4GALT5, CANT1, CEACAM6, CKAP4, FAM110C, FAM3D, FBXL7, GABRP, GNPNAT1, GOSR1, GSN, KBTBD7, KDELR2, KRT10, LPCAT4, MORC4, MPPE1, NAV1, NIBAN1, PAK1, PAM, PARVA, POM121C, PSMG3, RUSC1, SDC4, SEC31A, SECISBP2, SERPINB2, SERPINB5, SLC44A1, SWAP70, TMEM263, TMPRSS4, TRIM26, TSHZ2, TSPAN8, UGT8, ZBTB7C, ZNF689

Column: 1755-8794-5-21-S1.pdf-7-Unnamed_0
Genes (39): ABHD2, ADAMTSL3, AKR1A1, ARF4, BACE2, BLMH, BRD2, CASK, CKMT1B, CTBP1, CTSC, CTTNBP2NL, CXCL1, DHRS9, DNAJC22, IER3, MPHOSPH10, MYLIP, NHERF1, OAT, PDLIM5, PLPP6, PRSS8, RDH10, S100A16, SFN, SLC26A2, SLC51A, SMARCC1, SOX2, STN1, SYBU, THRB, TIMM10B, TIMM13, USP22, WFDC2, ZDHHC16, ZNF827

Column: 1755-8794-5-21-S1.pdf-8-Unnamed_0
Genes (43): ABHD17C, ACBD3, ASAP2, ATF3, BAMBI, CLMN, CXCL17, DHX32, DIPK2A, DNAJC3, EGR1, EYA2, F3, FZD5, GSPT1, ITSN1, KLF3, KLHL6, NIPAL3, PGM2L1, PHETA2, PRR4, RAB11FIP1, RAB27B, SDR16C5, SERPINB13, SGPL1, SLC12A2, SLC60A1, SPDEF, STK24, SYTL4, SYTL5, TBC1D1, TMEM245, TPSAB1, TPSB2, TUG1, UPK1B, WIPF2, WWP1, ZC3H18, ZNF565

Column: 1755-8794-5-21-S1.pdf-9-Unnamed_0
Genes (42): ALPL, ARHGAP35, ATP2C2, BUD13, C9orf152, CAPN9, CCDC88C, CHMP7, DLG3, ECE1, EPS8L1, FAF1, FUT6, GFUS, GNA11, GRTP1, HERPUD2, HM13, HNRNPD, INPP1, KCTD14, MAGED1, MTSS1, NAT10, NDE1, NF2, NHSL1, PHC3, PTPRZ1, RAB3D, RUNX1, SLC37A3, SLC39A11, TBC1D8B, TJP1, TNFAIP3, TPBG, TSPAN13, TTLL12, TTPAL, VPS13D, VTCN1

Column: 1755-8794-5-21-S1.pdf-10-Unnamed_0
Genes (40): AACS, ALDH18A1, ALDH6A1, B3GNT9, C2CD2, CAPN5, CHST6, CREB3L4, CYP2C9, EEF1D, ELL2, ELL3, ENTPD3, EZR, HDLBP, IRGQ, JUN, JUNB, LYRM2, MAFK, PARP11, PCLO, PIK3R3, PLA2G4A, PRKAB1, PRKCD, RARS1, SIK1, SNX19, SNX5, SPG11, SRPK1, TENM4, TES, TM9SF3, TRAK1, UROS, VPS37B, WHAMM, YRDC

Column: 1755-8794-5-21-S1.pdf-11-Unnamed_0
Genes (37): ALDH1A3, ATP6V0A4, CADPS2, CTBP2, DMRT2, DPYSL3, EIF4G2, ENOX2, ESRP1, FUNDC1, GADD45G, GART, KIF16B, KIT, KPNA4, KRAS, NCK2, OLFML2A, PDE8B, PHF20L1, PRPSAP1, RAB6C, RBM15B, RIBC1, RIMS1, SCNN1A, SEC16A, SEC22B, SLC37A1, SLK, SRSF4, ST14, SUOX, UBR2, ZBTB21, ZNF805, ZNRF1

Column: 1755-8794-5-21-S1.pdf-12-Unnamed_0
Genes (43): ADGRG1, ADORA2B, B3GNT3, DEFB1, ELAPOR1, FERMT1, FGF13, GSR, ILDR1, IRF6, KIF5B, KYAT1, LAPTM4B, LASP1, MDM2, ME3, METTL13, MFSD6, MGME1, MKNK2, MRAP2, MYO5C, NGRN, ORMDL3, OSBPL2, PDXDC1, PLCE1, PLEKHS1, POLR2C, RREB1, S100A14, SIPA1L1, SIRAL1, SLC45A3, SLC6A14, ST6GAL1, STIM2, TUBB2A, UBE2Q2, UPF1, UST, ZNF143, ZNF212

Column: 1755-8794-5-21-S1.pdf-13-Unnamed_0
Genes (42): AGPAT3, AKAP1, AP5Z1, ATP7B, BCORL1, BEX5, CDH26, CHMP2B, CRACD, CSRNP2, DEDD, ERMP1, FLII, FOXN3, GNAL, HES1, HUNK, IL17RD, LEPROT, LPAR1, MAPK8IP1, MON2, MYO18A, MYO5B, NET1, NR4A2, NTS, PAICS, PLLP, PPP2R3A, PWP1, RHBDL2, RPS6KA3, RSL1D1, SCIN, STYK1, TSR1, UBE2A, USP48, UTP14A, VPS35, ZDHHC9

Column: 1755-8794-5-21-S1.pdf-14-Unnamed_0
Genes (41): ADRA2A, ARRDC2, BRPF3, BSPRY, CLPTM1L, CNOT2, DIAPH2, DMRT3, EPN3, ERGIC1, GAREM1, GPRC5C, INTS4, KCTD1, KNOP1, METTL4, MRPS22, NIPSNAP1, NOP14, OCIAD1, PABPC3, PPIP5K1, PRKDC, QSOX1, RUNX2, SAR1B, SERINC2, SLC1A5, SLC2A10, SRPRB, SURF4, SVIP, SYNJ2, TCP1, TJP3, TLE1, TMEM87B, TSPAN3, VEZF1, VPS37C, ZDHHC3

Column: 1755-8794-5-21-S1.pdf-15-Unnamed_0
Genes (42): ADAMTS17, AKIRIN1, B3GNT2, BAG1, BBX, BTG2, C4orf33, CAPN1, CCNQ, CPA3, EFHD2, FARP1, FBXL18, GNL2, H2BC12, HK2, INPP4B, KCTD2, KIF13B, LONP2, MBD6, MLEC, MPZL3, NAGLU, NUAK1, OSBPL10, PDP1, PRMT2, RAB38, SIX2, SLC4A8, SMS, SYNJ2BP, TRAF4, TUBG1, UBP1, UGCG, UGT2A2, ZKSCAN5, ZNF189, ZNF264, ZNF318

Column: 1755-8794-5-21-S1.pdf-16-Unnamed_0
Genes (39): AHR, BAIAP2L1, BMS1, BOD1, CDK6, CEACAM7, CELF2, CSNK1A1, CYP24A1, DHRS3, FBXW2, FZD1, GOLM1, GPATCH4, HSPA14, LSG1, MAML1, MECOM, MGA, MYL4, NMNAT1, NPR3, PGCKA1, RIMKLB, SETD7, SLC25A37, SLC45A4, SNRNP200, SNRPA1, STXBP6, SUSD2, TARS1, TBL2, TFPI, TMPRSS2, TP53I3, XBP1, ZBTB3, ZBTB7A

Column: 1755-8794-5-21-S1.pdf-22-Gene_symbol
Genes (38): ARF4, ATP6V0A4, CASK, CHST6, CLCA2, CTSC, EIF2AK3, ERGIC1, GABRP, GALNT5, GALNT6, GFUS, GNE, HES1, ITPR3, ITSN1, KRAS, LRRFIP2, MPPE1, MYO5C, PLA2G4A, PLCE1, PRKCD, PRSS23, RAB27B, RAB3D, RPS6KA3, SCIN, SEC22B, SEC31A, SLC12A2, ST8SIA1, STXBP6, SYNJ2BP, SYTL4, SYTL5, VPS13D, XBP1

Column: 1755-8794-5-21-S1.pdf-23-Gene_symbol3
Genes (10): AGR2, ERGIC1, FUT3, GFUS, KDELR3, MAPK13, PDIA5, SPDEF, TFF1, TFF3

Column: 1755-8794-5-21.nxml--Mucin_gene
Caption: From 5**2**  Human small airway epithelium MUC5AC-associated core genes1,2PRSS23PLCE1DGKAITPR3PRKCD
Genes (17): MUC1, MUC12, MUC13, MUC15, MUC16, MUC17, MUC19, MUC2, MUC20, MUC3A, MUC3B, MUC4, MUC5AC, MUC5B, MUC6, MUC7, MUC8

Column: 1755-8794-5-21.nxml--Post-translational_modification_of_mucin
Caption: From 5**2**  Human small airway epithelium MUC5AC-associated core genes1,2PRSS23PLCE1DGKAITPR3PRKCD
Genes (9): CTSC, GFUS, HES1, KRAS, LRRFIP2, MAPK13, PLA2G4A, RPS6KA3, SERPINB4

Column: 1755-8794-5-21.nxml--Vesicle_transport; 1755-8794-5-21.pdf-4-Post-
Caption: From 5**2**  Human small airway epithelium MUC5AC-associated core genes1,2PRSS23PLCE1DGKAITPR3PRKCD
Genes (13): AGR2, CHST6, FUT3, FUT6, GALNT12, GALNT4, GALNT5, GALNT6, GALNT7, GNE, PDIA5, ST6GAL1, ST8SIA1

Column: 1755-8794-5-21.nxml--Endoplasmic_reticulum_stress-associated
Caption: From 5**2**  Human small airway epithelium MUC5AC-associated core genes1,2PRSS23PLCE1DGKAITPR3PRKCD
Genes (15): ARF4, CKAP4, ERGIC1, GOSR1, ITSN1, KDELR2, KDELR3, MIA3, MPPE1, SEC22B, SEC31A, SURF4, SYNJ2BP, TPD52, VPS13D

Column: 1755-8794-5-21.nxml--Mucus_secretion-related_regulators
Caption: From 5**2**  Human small airway epithelium MUC5AC-associated core genes1,2PRSS23PLCE1DGKAITPR3PRKCD
Genes (15): ATP6V0A4, CASK, GSN, MYO5B, MYO5C, PAM, PCLO, RAB27B, RAB3D, RIMS1, SCIN, STXBP6, SYTL2, SYTL4, SYTL5

Column: 1755-8794-5-21.nxml--Mucus_hypersecretory-_related_ion_channels; 1755-8794-5-21.pdf-4-Mucus_1
Caption: From 5**2**  Human small airway epithelium MUC5AC-associated core genes1,2PRSS23PLCE1DGKAITPR3PRKCD
Genes (5): DGKA, ITPR3, PLCE1, PRKCD, PRSS23

Column: 1755-8794-5-21.pdf-4-Vesicle
Genes (14): ARF4, CKAP4, ERGIC1, GOSR1, ITSN1, KDELR2, KDELR3, MIA3, MPPE1, SEC22B, SEC31A, SURF4, SYNJ2BP, VPS13D

Column: 1755-8794-5-21.pdf-4-Secretory
Genes (14): CASK, GSN, MYO5B, MYO5C, PAM, PCLO, RAB27B, RAB3D, RIMS1, SCIN, STXBP6, SYTL2, SYTL4, SYTL5
